Gene lists read by software from the paper's tables and supplementary files (Rummagene). Names were converted to human gene symbols, whatever the organism studied; row order is not kept.

Genes (12): ALKBH5 HNRNPA2B1 HNRNPC METTL14 RBM15 WTAP YTHDC1 YTHDC2 YTHDF1 YTHDF2 YTHDF3 ZC3H13
Column: 41419_2023_Article_6265.nxml--Type
Caption: inducing or accessing vasculature, resisting cell death, and avoiding immune destruction [57, 58]. In **2**  The functions and mechanisms of m6A regulators and m6A-related RNAs in cervical cancermRNAHK2TXNDC5CDC25BNR4A1CTSLACIN1circ0000069FOXD2-AS1ZFAS1CYP1B1HPV E7MYCCENPKcircCCDC134SIRT3GAS5-AS1β-cateninBMP4circARHGAP12KCNMB2-AS1RANBP2AXIN1RAD51D

Genes (14): ACIN1 AXIN1 BMP4 CDC25B CENPK CTSL CYP1B1 HK2 MYC NR4A1 RAD51D RANBP2 SIRT3 TXNDC5
Column: 41419_2023_Article_6265.nxml--RNA_type

Paper: PMC10640579
